Gene lists read by software from the paper's tables and supplementary files (Rummagene). Names were converted to human gene symbols, whatever the organism studied; row order is not kept.

Genes (5): BAG6, C6orf47, CLIC1, GPANK1, PRB3
Column: pone.0097313.s007.xls-Sheet2-Unnamed_10; pone.0097313.s005.xls-Sheet2-Unnamed_13
Caption: the differentially expressed genes at +1 DPA, +3 DPA and +5 DPA (Figure S2, **Table S5**)  List of 6,693 common DEGs between the mutants XZ142FLM and n2NSM and the wild-type TM-1. (XLS)  Click here for additional data file

Paper: PMC4019585
